Paper: PMC10768662
Source: Rummagene, which extracts columns of genes from supplementary tables. Genes are given as human symbols even where the study used another organism, and not in the table's order.

Column: peerj-12-16707-s004.xlsx-引物序列-gene
Caption: Data results of PCR  Click here for additional data file
Genes (6): ADCY5, GAPDH, DLG4, NTRK2, PLCB1, CAMK2A

Column: peerj-12-16707-s003.docx-0-Symbol
Caption: in 648 genes positively correlated with the PER score and 446 negatively correlated genes (**Table S2**)  Differentially expressed genes highly correlated with PER score  Click here for additional data file
Genes (133): ERBIN, RORB, SPTSSB, TP53BP2, PDPN, LTBR, KNG1, CCDC184, PPP1R1B, P2RY12, TYRP1, HK3, SDS, STK40, CHN2, LRRFIP1, ADCY5, SP140, GOLM1, DENND5A, DIXDC1, FNDC5, ANO6, MARK3, GPNMB, IL12B, CCNI, NTRK2, PTPRC, NEFM, CLIC1, ATP13A4, SH3KBP1, CXCL1, KCTD11, MLPH, CMBL, TMED5, CSF2RB, SBNO2, CLEC5A, HCLS1, TJP2, FMNL1, NAPSA, CEBPD, PLEK2, MYD88, RPS27L, DDX21, HSPB1, RIMS1, SHC3, NRGN, CCN6, MGLL, SH3PXD2B, ALX1, CD44, ETV5, STAT3, QRICH2, MSR1, MICAL2, STARD8, SCG3, ACSL6, DGKZ, CADPS2, EIF4EBP1, SLC25A18, LSP1, CD14, CARHSP1, ALDOC, MN1, PABPC4L, RIPK3, MSMP, KCNQ5, PIP4K2C, ADORA2A, CALCA, LINGO1, HEATR5A, SCT, PRDX1, FJX1, SEPTIN2, RPS17, MVP, MSN, MMP12, TNFRSF1A, SPP1, MAP4, SPN, ADAMTS7, RPH3A, SLC1A5, ART4, MMP9, TTL, S100A4, RPL36A, FCER1G, LITAF, GATAD2A, GPATCH4, SYNDIG1L, PUS7, ZFHX2, CAMK4, RPS12, FLNC, SEPTIN5, WDFY4, SYNDIG1, ARHGEF2, MME, SLPI, MYO19, MCOLN3, LGALS3, MDN1, ADHFE1, LPCAT4, SMAP2, DSE, ANXA7, IFNAR2, MEIG1, RGS9

Column: peerj-12-16707-s003.docx-0-Symbol_1
Genes (133): VASP, BAG1, FREM2, GIMAP4, SMPD3, KCNQ3, TNPO1, APPL2, N4BP1, EMP3, GPM6B, RBFOX3, FZD6, TMEM100, ITPKC, PLCE1, TREM1, RPL31, FCGR2B, ARHGEF25, FBXO34, PLA2G4E, IL6R, PLIN2, AKNA, RPS3A, MAFF, ANXA3, BAK1, PYGB, BST1, LRRC73, CKAP2, ANXA1, BTBD17, EFNA1, HSPH1, CYP1B1, CAMTA2, SLC2A1, XIRP1, RELA, PLEK, MXI1, RALGPS1, TNFSF13, GMNN, ASB11, DIS3, CDO1, NIP7, SLC26A1, CHD9, ALYREF, SEPTIN8, CMTM3, HHATL, RGS6, PLEC, SAT2, EIF3J, USP43, CDT1, GBP2, SH3RF1, NUP205, RSAD2, PODXL, PICALM, HNRNPF, MCAM, SFXN5, NETO2, SERPINH1, SRSF9, SHANK2, BMP2K, RPL10A, DNAJC3, SYT2, FAXC, NQO2, SHMT2, HPCA, NDNF, EMILIN1, LILRA5, OTULINL, SLC8A3, TBCCD1, CCDC102A, LRR1, SEC62, ID4, CRACDL, KIFC1, LBP, DAP, LIF, MLC1, CBARP, RPL28, BID, RRBP1, FXYD5, TACC3, CDH6, SS18, SCP2, PADI2, SH3GLB1, ECM1, LSM3, HAS1, GBP7, TRIB3, ARID5A, ARHGEF26, TRHDE, RASGRP2, IRF9, PTX3, WDR1, GPX1, MYO1C, STMN1, ALCAM, NINJ1, ALDH1L2, BCL2A1, NOS3, GLI3, PCYT2

Column: peerj-12-16707-s003.docx-0-Symbol_2
Genes (130): GPSM3, NEK6, CDC42BPG, RUFY4, CTTNBP2NL, IMPDH2, CHRNA7, CA14, SF1, TIGD2, DPY19L3, COL4A1, AIFM3, CCL7, CTSZ, RIMS2, OSMR, AKAP13, PAK1, SPTBN1, MAGI2, CD163, HS3ST5, SCN4B, MYH9, LDHB, CAMKK2, SEC11A, TGIF1, NOP14, ITPKA, FBL, SEC24D, TP53, NGEF, PPP1R14B, PSME1, RRAS, ADAMTS9, ZFAND2B, RPN2, AXL, SLC1A2, SLC25A24, RPL11, URB1, ACSBG1, ADAMTS1, PPFIA3, MT2A, TMEM123, RAPH1, DRD1, HHIP, UPP1, RGS1, ABHD3, PLEKHG2, TGM1, CD164, SALL1, PDLIM1, SLC7A10, SERPINB11, ESM1, MYC, MPP3, PLXND1, ARHGAP8, CAST, APOE, SGSM2, ITGAM, GRIP2, STT3A, RASSF8, TTC7A, ABTB1, LRRTM4, KIAA1217, SEMA5A, MMP19, SPRY1, KRT2, ACOT11, ARHGDIB, PAFAH1B3, ITM2A, DRC8, RIN3, MYL12A, ARPC1B, TRIM47, MAMSTR, SLC22A6, SOX8, MTSS2, BCAN, CMTM6, GRN, MCM4, SPAG9, TXN, B2M, DNAJC2, MYBL2, NETO1, MARK2, FGL2, SCIMP, FOSL1, FBXW4, TEX10, ANGPT2, APRT, LPP, SCD5, PDYN, MED21, PPP4R1, MOXD1, SLA2, FGR, INTS13, COL4A2, SLC25A29, SLC16A1, NME6, TNFRSF12A, GPX8

Column: peerj-12-16707-s003.docx-0-Symbol_3
Genes (129): CDC42SE2, GH1, TGFB1, BTBD3, TTLL1, AKR1B10, PIP5K1B, PLA2G4A, TBXAS1, MATK, NABP1, ERI1, SLC1A3, GSTK1, ABCA2, RGS16, THBS1, MFNG, PPP3CA, HSPA2, PDS5A, DLG4, PADI4, KRCC1, IL4R, SGCA, MYO1F, MMP15, MBD2, NUP58, MTHFD2, SLC3A2, SEC61B, BAZ1A, GABRA1, PTRH1, SLCO2B1, WDHD1, ENG, FGFR1, MAOA, PPP2R1B, IL1B, PAK1IP1, MMP8, PPP1R15B, KLHL5, ILRUN, BMPR1B, RPS15, PKN2, RUVBL2, RGS8, MYOF, PLPP3, PTPN2, ADRB1, NACC2, SPATA31F1, CDH12, TMOD3, MCM2, RHOBTB2, CASP4, HSPA4L, PLK5, PVR, PLEKHF1, ZYX, CAPN2, TMEM44, FAM110C, NRAS, DENND2C, TWF1, MANF, DGKB, NFKB2, VIPR2, PCDH20, CHN1, LACTB, NEFL, PKDCC, DLG1, PES1, LRCH1, TOM1L1, SLC38A3, IL13RA1, RASSF4, FBXO30, IFITM2, MYO7A, MLIP, KCNH4, RAP1B, PYCARD, MAX, BTAF1, PLAAT5, IMPG2, CX3CL1, RPL6, CHSY1, SLC2A13, HES2, VAMP3, CACNA2D2, PAWR, ANKRD34B, SLC27A1, RHOJ, CHD7, DPAGT1, NIBAN2, ACSF2, LMNA, GAL, EIF3M, RND2, CSF3R, NLGN2, RASD2, ARHGAP30, LYSMD2, LARGE1, SCART1, ACO2

Column: peerj-12-16707-s003.docx-0-Symbol_4
Genes (132): C1QB, S100A9, ARHGAP5, SLC24A2, SOX7, BAG3, ACER2, ASPG, S1PR3, CXCL16, TRH, LRIF1, S100A6, FERMT3, ITGB2, PHACTR1, EPB41L3, PDE7B, ILDR2, TRIL, EIF3A, NTNG2, CD63, GLIPR2, TNFAIP6, TTYH1, FRMPD1, RIPK1, RPS24, TMEM43, IFITM3, CNN2, NES, NMNAT1, SERPINE1, TK1, TTLL7, TIMP1, GNL3, TMBIM1, CST3, PTBP1, SELP, AHCTF1, FBXL19, ATP10D, DNTTIP2, TPM4, DIPK1C, CD276, MAST3, ENPP3, GCA, IL11, SNPH, S100A10, IDH2, PDE8B, USH2A, TXNRD1, CAP2, HCAR2, KIRREL3, RAB3IL1, IRF1, NDRG2, SEPTIN7, LCN2, ATF7, RGS7, LYRM9, EIF2S2, NSMCE2, ATP1A2, PC, TAGLN2, DUSP16, PACSIN3, NPM1, MCMBP, ITGAL, VIM, E2F5, STON2, ARHGAP17, CNTFR, OSBP2, LCP1, XKR5, ZFAND2A, PLOD1, TUBB6, RAD54L, CRELD2, SLFN13, KCNH7, AMPD3, LYN, RHOC, CARD11, CCL2, C1QTNF1, PLPP1, S100A8, SIGIRR, PDE10A, IL1RN, ODC1, DRAM1, TFCP2L1, RPSA, ARPP21, CNN3, TAX1BP3, RBP1, CCL4, TARS1, FBXW7, YBX3, CNTN4, BCL3, NECTIN2, NECTIN1, CCL3, DLGAP3, C1QC, A3GALT2, GRIN2A, PPM1B, ATP2B2, GLS2, MIDEAS

Column: peerj-12-16707-s003.docx-0-Symbol_5
Genes (132): RPL9, TSPO, AFG2A, ACSL3, USP1, RPS4X, ELK3, ATP8B2, MCF2, GJA5, SRPK2, SLC6A1, FAM110D, PNKD, FMN1, TYW1, OASL, LCP2, OLFM3, KCNK2, PTGER2, SORT1, MED22, MCF2L, PFKL, JPT2, NPAS2, CP, TYROBP, SLC66A3, YBX1, GNAI2, R3HDM2, CHCHD10, UTP4, LYNX1, PITPNM2, PTPN12, PSMA6, RAC2, TMEFF1, RPS25, U2AF1, MKI67, MGST3, PPAN, COL7A1, CHRNB4, OSBPL8, PRKCB, RPL34, BSN, FN1, MOB3A, MSLN, CCT4, NFKB1, IL2RG, PSMB8, SDAD1, TMEM196, MS4A6A, SPHK1, PRSS35, KCNC3, PKIB, GABRG1, GSTM1, ARHGEF4, UNC13A, TM4SF1, WHRN, XYLB, TTBK1, DDX18, FBLN2, PRODH, LOX, LIMD1, GPRC5B, C3AR1, SERTAD1, ABAT, CTSB, NOTUM, MCEMP1, EPYC, MSANTD3, LHPP, ANKRD23, PLCB1, TMEM120A, SLC12A2, SEC61G, PLCL2, SUSD6, CLDN10, FNDC3B, ADAM9, DGLUCY, FHL3, PHLPP1, ERMN, PABPC4, SASH1, MELTF, CDH15, SALL2, CADM4, HCN2, SLC6A13, RPS5, CEP83, RTN4R, HAPLN1, KCNJ9, LRRC55, STAT4, CXCL14, PLAC8, RALGDS, PPRC1, DDX41, NMT2, TALDO1, MEIS1, ARHGAP6, FGF12, MAP1A, CHUK, S100A3, CD9

Column: peerj-12-16707-s003.docx-0-Symbol_6
Genes (135): DRD2, FAM167A, NOP58, ADM, SHANK1, ANGPTL4, TRIP6, SMARCD2, PFN1, IL1R2, ACKR5, JAK3, COL6A3, ANK1, MYO6, ZDHHC8, IFT80, SPOCK3, CALU, GNAO1, CLEC10A, BIRC3, EHD2, FEZ1, ITGAX, MACROD1, SLC44A4, ASF1B, SNX18, RAB11FIP4, DOCK8, ITPR1, OLFM1, TBX4, HSPB8, SGTB, MTMR11, RPL22, NOP56, AK4, RBFOX1, MFAP3L, MTMR7, OTUB2, TRAPPC1, APC, GFAP, PFKFB3, CARMIL1, TLN1, FADS6, FAM107A, TRPC3, RPL26, PSMB9, PDE1B, SYNCRIP, GSPT2, SIPA1L1, WWC1, APOL3, IVD, CWF19L2, TGM2, OPALIN, RBBP9, GGTA1, FCGR1A, RET, ANXA2, PDLIM4, PTN, BRSK1, CHD1, PENK, HMOX1, FKBP10, FGF13, EEF1B2, CD86, RPS27, GLIPR1, DTNA, RUSC2, LAMC1, PCP4, RPS27A, CPLX2, LGMN, GJA4, S100A11, MAP3K10, MPC1, EGFL6, ARF4, ITGB3, EPS15, FBN1, FOXP1, ZMYND15, EMP1, GNAI3, ANP32B, SIPA1, SEC23B, WDR93, IFI30, PNPLA7, RPLP0, PLAU, LRG1, ERAP1, CDK5R2, TNFSF18, CUX1, AMOT, RPL5, CAPG, RPL23A, SNRNP48, TBPL1, RPS20, AGAP2, CAMK2A, MTHFD1L, SLC50A1, LRP4, OLFML2B, MCM10, SYNE1, PARPBP, TAGLN, ESAM, SPI1, GRIA3

Column: peerj-12-16707-s003.docx-0-Symbol_7
Genes (131): MTMR2, NFE2L2, IQGAP1, ZMAT1, ALDH1A1, SCAP, MYBBP1A, AGT, PA2G4, RBM3, ARNT2, TOP3A, RPL29, SLC30A3, MINK1, DNAJB11, SRSF2, CD38, SRGAP1, CGA, RRP12, USF3, RNH1, RPLP1, GSAP, IL10RB, AMOTL1, CYBA, FEN1, IMP4, ARL3, TNNC2, ELF4, EEIG1, RPL27, GRM7, CACNB4, DDC, ASH1L, CCDC88C, COQ2, F2RL1, CAD, KCNJ4, HCK, MYO9B, DAGLB, PCM1, MAPKAPK3, PRRX1, PARP3, C1S, PIAS1, KDSR, NDUFB4, IFIT3, MAP3K6, S1PR2, RASSF1, NKIRAS1, FNDC1, VSNL1, MPPED1, FGF14, LZTS1, NR3C1, ST3GAL2, PARD6A, NPPC, MIMS2, ICAM1, KCNV1, KIF1A, PLOD3, CDC42EP4, SYDE1, PLPPR5, SKAP2, ENC1, KCNG4, HNMT, FNIP2, NTSR2, CEMIP2, FSTL1, COQ8B, CA13, LPAR6, HIPK3, FTL, PPIC, MIB1, DYNLL2, FAM174B, ITGB1, THY1, STK3, SNRPD3, FBXL17, ORC2, ASPNAT, RPL23, OMG, GAL3ST3, TRIM54, CDK6, SPTB, COL16A1, PRKCA, PDLIM7, TBC1D16, PPP1R21, LUZP2, RBL1, RMDN1, P2RX2, SLC6A11, KALRN, PFKFB4, PLAUR, NCF4, PDCD11, CAMK1D, HSF1, EPHX4, MMD2, PRICKLE1, IQSEC3, OSBPL6, TMEM229B, PIH1D2

Column: peerj-12-16707-s002.docx-0-Unnamed_0
Caption: genes with the most significant differences in expression up- and down-regulation were summarised in **Table S1**  The top 10 genes with the largest differences in expression between up- and down-regulation  Click here for additional data file
Genes (19): CXCL1, BTBD17, DDC, NOTUM, SERPINE1, P2RY12, PLK5, HSPB1, IL11, DIPK1C, GH1, CCL7, S100A9, SPP1, TIMP1, LCN2, P2RX2, CCL2, MAMSTR
